Paper: PMC9103331 (part 5 of 6)
Gene lists read by software from the paper's tables and supplementary files (Rummagene). Names were converted to human gene symbols, whatever the organism studied; row order is not kept.

Column: 12967_2022_3424_MOESM9_ESM.xlsx-C5-Mye-gene
Genes (1035): A1BG, ABCE1, ABCG1, ABHD15, ACAP1, ACTN4, ADA, ADAM19, ADD1, ADI1, AEBP1, AFF3, AFF4, AGPAT2, AGPAT5, AHCY, AHI1, AK3, AKAP13, AKAP9, AKIRIN1, AKNA, ALG2, ALG5, ALOX5AP, AMN, AMZ2, ANAPC16, ANAPC5, ANKLE2, ANKRD11, ANKRD12, ANKRD53, ANXA11, AP3S1, APEX1, APP, APPL1, ARAP2, AREG, ARF1, ARF4, ARFGAP3, ARGLU1, ARHGAP18, ARHGAP5, ARHGEF7, ARID1B, ARID2, ARID3A, ARID4B, ARID5A, ARIH2, ARL4C, ARL6IP1, ARMH1, ASIP, ASXL2, ATAD2B, ATF5, ATF7IP, ATG101, ATOSA, ATP11B, ATP13A2, ATP2A3, ATP2B4, ATP5F1A, ATP5F1B, ATP6V0A2, B4GALT1, BAG1, BAIAP2, BAK1, BANP, BBX, BCAP31, BCL11A, BCL2L11, BCL9L, BCLAF1, BDP1, BEX4, BHLHE40, BID, BIN1, BIRC6, BLNK, BMF, BOLA2-SMG1P6, BPTF, BRCA2, BRD2, BRD4, BRF1, BTAF1, BTG2, BUD23, BZW1, C11orf24, C11orf58, C12orf57, C12orf75, C1GALT1, C1QBP, CALCRL, CALR, CANX, CARD11, CASP8, CAT, CBFA2T3, CBX4, CBX6, CCDC12, CCDC183, CCDC186, CCDC50, CCDC57, CCDC59, CCDC69, CCDC88A, CCND3, CCS, CCT2, CCT7, CD164, CD2AP, CD47, CD74, CD99, CDC123, CDC42SE2, CDCA7L, CDK17, CDK2AP2, CDK9, CDYL, CENPC, CEP350, CERK, CERS6, CFAP298, CFAP410, CFAP97, CHAF1A, CHCHD2, CHD2, CHD9, CHPF, CHRAC1, CIITA, CIRBP, CLEC4C, CLIC3, CLINT1, CLK1, CLN8, CNDP2, CNOT2, CNOT6L, CNOT7, CNPY3, COBLL1, COMMD6, COPB1, CORO1C, CORO7, CPLX1, CPNE3, CPSF6, CREB3L2, CREM, CRYM, CSF2RB, CSNK1D, CSNK1E, CSRNP1, CTNS, CTSB, CUL5, CUX1, CUX2, CXCR3, CXCR4, CXXC5, CYB561A3, CYFIP2, CYP20A1, CYSLTR1, DAAM1, DAD1, DAPK1, DBI, DCK, DCPS, DCTN4, DDAH2, DDB1, DDIT4, DDOST, DDX24, DDX27, DDX3X, DDX3Y, DDX5, DDX6, DENND4A, DERL2, DERL3, DFFA, DHRS7, DIPK2A, DMXL1, DNAJA1, DNAJB11, DNAJB9, DNAJC3, DNAJC4, DSTN, DTNBP1, DUSP22, DUSP5, EDEM1, EDF1, EEF1A1, EEF1B2, EEF2, EEF2K, EFCAB14, EGLN3, EIF2AK4, EIF3L, EIF4A3, EIF4B, EIF4G2, EIF5, EIF5A, ELF2, EMB, EMC4, ENPP4, ENSA, ENTPD7, EOLA1, EPC1, EPHB1, ERAP1, ERCC1, ERGIC2, ERGIC3, ERP29, ETF1, ETV3, ETV6, EWSR1, EZR, FAABTP, FADS1, FADS2, FAM13B, FAM162A, FAM177A1, FAM53B, FAM53C, FBL, FBRS, FBXO34, FBXW11, FCER1A, FCHSD2, FEZ2, FHIP1A, FIP1L1, FKBP2, FKBP3, FLNB, FLT3, FN3KRP, FNBP4, FOXP1, FPGS, FRMD8, FRYL, FUS, FUZ, FYTTD1, G3BP1, G3BP2, GAB1, GAK, GALNT2, GALNT3, GAS6, GCC2, GGA2, GGH, GGNBP2, GLG1, GLO1, GMCL1, GMPPB, GNA12, GNA13, GNA15, GNB5, GNG7, GNL2, GNL3, GNPTAB, GOLGA4, GORASP2, GPAA1, GPBP1, GPM6B, GPR183, GPR65, GRAMD1B, GRAMD4, GRSF1, GTF2B, GTF2F1, GTF2I, GTF3A, GTPBP1, GUK1, GZMB, H1-2, H2AX, H2BC12, H3-3B, H4C3, HADH, HDAC2, HECTD1, HERPUD1, HEXIM1, HINT1, HIVEP1, HIVEP2, HLA-A, HLA-DMA, HLA-DMB, HLA-DOA, HLA-DQA1, HLA-DQA2, HLA-DRB5, HM13, HMGB1, HMGN1, HMGN3, HNRNPA0, HNRNPA1, HNRNPA2B1, HNRNPC, HNRNPD, HNRNPDL, HNRNPH1, HNRNPR, HNRNPUL1, HP1BP3, HS3ST3B1, HSD17B12, HSP90AA1, HSP90AB1, HSP90B1, HSPA13, HSPA5, HSPA9, HSPD1, HSPE1, HSPH1, HVCN1, HYI, HYOU1, ICOSLG, ID2, IDH3A, IDI1, IDS, IFRD1, IFT57, IGF2R, IGFLR1, IK, IKBKB, IKZF1, IL16, IL2RG, IL3RA, ILF2, INAFM2, INPP4A, INTS10, IQGAP2, IRF2BP2, IRF4, IRF7, IRF8, ISCA1, ISCU, ISG20, ITM2C, ITPR1, ITPR2, IVD, JCHAIN, JOSD1, JTB, KANSL2, KAT2B, KAT6B, KCNK10, KCNK17, KDM5A, KDM6B, KIF5B, KLF10, KLF13, KLF3, KLHDC4, KPNA2, KRR1, KRT5, KRTCAP2, KTN1, LAMP5, LAP3, LAPTM4A, LARS1, LDHA, LDHB, LDLRAD4, LGMN, LILRA4, LILRB4, LIME1, LMAN1, LPIN1, LRR1, LRRC26, LRRC41, LTB, LUC7L, LUC7L3, LY9, M6PR, MACO1, MAD1L1, MAD2L2, MAEA, MAGED1, MAGOH, MALT1, MAN1A1, MAN2B1, MANF, MAP1A, MAP2K3, MAP3K2, MAP4K1, MAPK1IP1L, MAPKAPK2, MAPRE2, MARCKSL1, MCM5, MCM6, MDN1, MED10, MED13L, MED19, MED26, MED30, MEF2D, MFSD12, MGAT2, MGAT4A, MGST2, MIA3, MICAL1, MIF4GD, MKNK2, MLF2, MMADHC, MNAT1, MOB1B, MOB4, MORF4L2, MPRIP, MSL2, MT-ND4L, MTDH, MTR, MX1, MXD4, MYBL2, MYDGF, MYL12A, MYL6B, MZB1, N4BP2, N4BP2L1, NAP1L1, NAPA, NAPSA, NARF, NASP, NBDY, NBPF14, NCF1, NDRG1, NEMF, NFATC2IP, NFKBID, NFX1, NGLY1, NHP2, NIBAN3, NIN, NIPBL, NME4, NOLC1, NOP53, NOP56, NOP58, NOPCHAP1, NPIPB5, NPM1, NR1H2, NR3C1, NR4A1, NR4A3, NRBP1, NRDC, NREP, NRP1, NSD3, NSMCE1, NSMCE3, NSUN2, NUCB2, NUCKS1, NUCLEOLIN, NUDT1, NUDT22, NUDT5, NUMA1, NUP210, NUP98, OCIAD2, ODC1, ODF2L, OFD1, OGDH, OGT, OPN3, OSBPL3, OSTC, OTULINL, P2RX1, P2RY14, P2RY6, P4HB, PA2G4, PACSIN1, PAFAH1B1, PAFAH1B2, PAIP1, PAIP2, PALD1, PARK7, PARP10, PARVB, PAXX, PBRM1, PBX3, PCM1, PCNT, PDIA3, PDIA4, PDIA6, PDPK1, PEBP1, PFKFB2, PFKFB3, PFKP, PHACTR1, PHB1, PHC3, PHEX, PHF1, PHF3, PHYKPL, PI4KA, PIK3CG, PIM2, PIN1, PLAAT3, PLAC8, PLD4, PLP2, PLXNA4, PMEPA1, PMS2, PNISR, PNN, POGZ, POLB, POLR2A, POLR2B, POLR3E, PPHLN1, PPIA, PPIB, PPIG, PPM1G, PPM1K, PPP1R10, PPP1R14A, PPP1R14B, PPP1R16B, PPP1R2, PPP2CA, PPP4R3B, PPP6R1, PQBP1, PRDX6, PRKCB, PRKRA, PRMT7, PRMT9, PRP4K, PRPF38B, PRPF8, PRRC2A, PRRC2C, PRXL2A, PSIP1, PTBP1, PTBP3, PTCRA, PTGDS, PTMA, PTMS, PTP4A1, PTPN1, PTPN2, PTPRCAP, PTPRS, QDPR, QRICH1, RAB11FIP1, RAB40B, RABGAP1L, RALA, RALGAPA1, RAMAC, RAN, RANBP2, RAPGEF2, RASD1, RASSF5, RBBP4, RBBP6, RBBP7, RBBP8, RBM12, RBM17, RBM25, RBM3, RBM38, RBM39, RBM6, RBM8A, RBMX, RCN2, REL, RELL1, RET, REXO2, RFTN1, RGS1, RGS13, RGS2, RHEX, RIOK1, RMDN3, RNASE6, RNASEH1, RNASEH2B, RNASET2, RNF11, RNF114, RNF125, RNF126, RNF138, RNF149, RNF5, RNPS1, RO60, RPA1, RPA3, RPL10A, RPL13, RPL21, RPL22L1, RPL23A, RPL27, RPL3, RPL35, RPL4, RPL5, RPL6, RPL7A, RPL9, RPLP0, RPN1, RPN2, RPS12, RPS18, RPS19, RPS23, RPS25, RPS27, RPS27A, RPS28, RPS29, RPS3, RPS3A, RPS4X, RPS4Y1, RPS5, RPS6, RPS6KA2, RPS6KA4, RPS8, RPSA, RRBP1, RREB1, RRM2B, RSBN1, RSRC2, RSRP1, RUBCN, RUNX2, SAFB2, SAP18, SAP30BP, SARAF, SATB1, SBDS, SCAF11, SCAMP2, SCAMP4, SCAMP5, SCARB2, SCFD1, SCN9A, SCT, SDHAF3, SDR39U1, SEC11C, SEC16A, SEC31A, SEC61A1, SEC61B, SEC61G, SEC63, SECISBP2L, SEL1L3, SELENOF, SELENOS, SELENOT, SELL, SELPLG, SEMA7A, SENP6, SEPHS1, SERINC1, SERINC3, SERPINF1, SET, SETBP1, SETD2, SF1, SF3B1, SF3B2, SF3B4, SFPQ, SFT2D2, SH2B3, SH3BP4, SH3GL1, SH3TC1, SHD, SIDT1, SIVA1, SKIC3, SKIL, SKP1, SLA2, SLAMF7, SLC12A7, SLC15A4, SLC1A4, SLC20A1, SLC25A29, SLC25A36, SLC32A1, SLC35E1, SLC38A1, SLC39A10, SLC3A2, SLC44A2, SLC7A1, SLC7A5, SLC7A6, SLC9A7, SLU7, SMARCA5, SMARCB1, SMARCE1, SMC5, SMC6, SMG1, SMIM14, SMIM3, SMPD3, SMU1, SMYD2, SNAP29, SND1, SNRNP200, SNRNP25, SNRPA1, SNRPB, SNRPD2, SNRPN, SNX9, SOCS1, SON, SOX4, SPART, SPATA13, SPCS1, SPCS2, SPCS3, SPIB, SPN, SPNS3, SPON2, SPOP, SRD5A1, SREK1, SRP14, SRP19, SRP72, SRPRA, SRRM1, SRRM2, SRSF10, SRSF11, SRSF2, SRSF3, SRSF5, SRSF6, SRSF7, SRSF8, SSR1, SSR2, SSR3, SSR4, ST14, ST3GAL5, ST6GALNAC4, STAT4, STIM1, STMN1, STT3A, SUB1, SUPT5H, SVIP, SYNGR2, SYNRG, SYTL3, TACC1, TAF15, TAF7, TAF9, TAGLN2, TAMALIN, TAPBP, TARBP1, TASP1, TAX1BP1, TAX1BP3, TBC1D8, TBCC, TCEA1, TCERG1, TCF4, TDG, TENT4A, TERF1, TFDP2, TGFB1, TGFBI, TGFBR1, TGFBR2, TGIF2, THBD, THEMIS2, THOC2, TLE5, TLR9, TM9SF2, TM9SF3, TMBIM6, TMED10, TMED2, TMED4, TMEM109, TMEM141, TMEM39A, TMEM50B, TMEM59, TMEM70, TMEM87A, TMF1, TMIGD2, TMUB1, TMX1, TNFRSF21, TNFSF8, TNKS2, TNNI2, TNRC6B, TOB1, TOB2, TOMM20, TOPORS, TOX2, TP53I11, TP53I13, TPM2, TPR, TRABD, TRAF3, TRAF4, TRAM1, TRAPPC8, TRIM22, TRIM44, TRMT10C, TSEN54, TSPAN13, TSPAN3, TSPYL2, TSTD1, TTC14, TTC17, TTC3, TUBB4B, TUBB6, TUT4, TXN, UBASH3B, UBB, UBC, UBE2A, UBE2D2, UBE2E3, UBE2J1, UBE2K, UBE2S, UBE3A, UBL3, UBL7, UBN1, UBXN4, UCK2, UCP2, UFC1, UFL1, UGCG, UNC50, UNC93B1, USF2, USP11, USP16, USP24, USP36, USP38, USP7, UTRN, UVRAG, VASH2, VCP, VDAC3, VEGFB, VIM, VIPR2, VPS13C, VPS36, WDFY2, WDFY4, XBP1, XRCC6, YLPM1, YPEL5, YTHDC1, YTHDF2, YWHAZ, ZBTB1, ZBTB18, ZC3HAV1, ZDHHC17, ZDHHC4, ZFAND6, ZFAT, ZFP36, ZFP36L2, ZHX2, ZMYM2, ZNF10, ZNF22, ZNF292, ZNF326, ZNF331, ZNF428, ZNF451, ZNF706, ZNF791, ZNF800, ZRANB2

Column: 12967_2022_3424_MOESM9_ESM.xlsx-C6-Mye-gene
Genes (429): A2M, ABCA1, ABCC5, ABCG1, ABHD12, ABL2, ACP2, ACP5, ACSL3, ADAM17, ADAM28, ADAM9, ADAP2, ADM, AFF4, AHR, AKR1B1, ALCAM, ALG13, ANKH, ANKRD10, AP1B1, AP2A2, APOC1, APOE, ARHGAP18, ARID5B, ARL4C, ARL6IP1, ARRDC3, ASAH1, ATF3, ATF6, ATP13A3, ATP1B3, ATP6AP1, ATP6AP2, ATP6V1H, AVPI1, AXL, B3GNT5, B4GALT1, BAIAP2, BCAT1, BCL2L1, BEX3, BHLHE40, BST2, BTG1, C1QA, C1QB, C1QC, C3, C3AR1, C5AR1, CALR, CAMK1D, CCDC107, CCL3, CCL3L1, CCL4, CCL4L2, CD14, CD163, CD300A, CD4, CD59, CD63, CD68, CD72, CD74, CD81, CD83, CD84, CD86, CD9, CDKN1A, CEBPB, CEP170, CH25H, CHD1, CHMP1B, CKS2, CLN8, COLGALT1, COXFA4L3, CPM, CREBL2, CREG1, CREM, CSF1R, CSRNP1, CTSA, CTSB, CTSC, CTSD, CTSH, CTSL, CTSZ, CXCL16, CXCL2, CXCL3, CXCR4, CYCS, DAB2, DAPK1, DDIT3, DDX3Y, DNAJB1, DNAJB2, DNASE2, DOCK4, DPP7, DSE, DST, DUSP1, DUSP2, EIF2AK3, EIF4A2, EIF4A3, EIF4E, EIF5, ELF1, ELL2, ELMO1, ENG, ENOSF1, EOLA1, EOLA2, EPB41L2, ERRFI1, ETS2, ETV3, F13A1, FAM50A, FAM53C, FCGR1A, FCGR2A, FCGR2B, FCGR3A, FCGRT, FCHO2, FGL2, FMN1, FNIP2, FOLR2, FOSB, FOXO3, FPR3, FRMD4B, FTL, FUCA1, FUCA2, FUS, GAA, GADD45B, GADD45G, GGA1, GLA, GLUD1, GLUL, GNA13, GNPTAB, GOLGA4, GPNMB, GPR137B, GPR183, GPR34, GRINA, GRN, GYPC, HAVCR2, HBEGF, HDLBP, HERPUD1, HEXA, HEXB, HIF1A, HLA-DMA, HLA-DMB, HLA-DOA, HLA-DPA1, HLA-DPB1, HLA-DQA1, HLA-DQA2, HLA-DQB1, HLA-DRA, HLA-DRB1, HLA-DRB5, HMOX1, HNMT, HSP90AA1, HSP90AB1, HSP90B1, HSPA1A, HSPA1B, HSPA5, HSPA8, HSPA9, HSPB1, HSPH1, ICAM1, ID2, ID3, IER3, IFI6, IFRD1, IL10, IL13RA1, IL18, INSIG1, ITGAV, ITM2B, ITPR2, JMY, JUN, JUNB, KCNMA1, KDM6B, KLF10, KLF4, KLF6, KLHL6, LAIR1, LAMP1, LAPTM4A, LCP2, LGALS3BP, LGMN, LHFPL2, LILRB5, LIPA, LITAF, LMNA, LPAR6, LPCAT2, LRPAP1, LTC4S, LY96, MAF, MAFB, MAFF, MAN1A1, MANBA, MARCKS, MCOLN1, ME1, MEF2A, MERTK, MFSD1, MGAT1, MIMS1, MITF, MMP14, MMP19, MPP1, MRC1, MS4A4A, MS4A6A, MS4A7, MSR1, MT-ATP8, MT-ND4L, MTHFD2, MTSS1, NAF1, NANS, NCF4, NEU1, NFE2L2, NFKBIA, NFKBIE, NFKBIZ, NINJ1, NPC2, NPM1, NR4A1, NR4A2, NR4A3, NRP1, NRP2, OLFML2B, OLR1, OSBPL1A, PABPC4, PAPSS2, PDCL3, PDE4B, PDE4DIP, PDIA6, PEA15, PEBP1, PER1, PHLDA1, PIK3IP1, PIK3R1, PLA2G7, PLAU, PLAUR, PLD3, PLEKHG2, PLIN2, PLK3, PLTP, PLXDC2, PLXND1, PMP22, PNRC1, PPP1R15A, PRDM1, PRNP, PRXL2C, PSAP, PTGER4, PTGS1, PTMS, PTTG1IP, RAB20, RANBP2, RAPH1, RASGEF1B, RASSF4, RB1, RBPJ, REL, RGCC, RGL1, RGS1, RHOB, RNASE1, RNASE6, RNF13, RNF145, RPS27L, RUNX1, SARAF, SAT1, SCAMP2, SCARB2, SDS, SDSL, SEC14L1, SELENOP, SEMA6B, SERINC5, SERPING1, SERTAD1, SGK1, SH3BP5, SH3PXD2B, SH3TC1, SIGLEC1, SIGLEC10, SKIL, SLAMF8, SLC11A2, SLC15A3, SLC16A10, SLC19A2, SLC1A3, SLC25A33, SLC29A1, SLC31A2, SLC3A2, SLC40A1, SLC4A7, SLC8B1, SLCO2B1, SMPDL3A, SMS, SNX6, SNX8, SNX9, SOAT1, SPHK1, SQSTM1, SRGAP1, SRGAP2, SRGN, ST3GAL1, STAB1, STARD13, STOM, STX11, STX4, SWAP70, TAGAP, TAMALIN, TCF12, TCN2, TFEC, TFRC, TGIF1, THBD, TIPARP, TM6SF1, TMBIM1, TMEM123, TMEM70, TNFAIP3, TNFRSF14, TNFRSF21, TNFSF13, TPP1, TREM2, TSC22D1, TSC22D2, TSC22D3, TSPAN4, TTYH3, TUBA1B, TUBA1C, TUBB4B, UBC, USP36, VAT1, VEGFA, VMO1, VSIG4, WDR45B, WNK1, YBX3, YWHAG, ZFAND5, ZFP36, ZFP36L2, ZMIZ1, ZNF267, ZNF331

Column: 12967_2022_3424_MOESM9_ESM.xlsx-C7-Mye-gene
Genes (409): ABHD12, ACSL3, ADAM28, ADAM8, AFF3, AFF4, AGPAT1, AHR, AKAP13, AKIRIN2, ALDH2, AMD1, AOAH, AREG, ARF6, ARFGAP3, ARGLU1, ARHGAP5, ARID5A, ARID5B, ARL4A, ARL4C, ARL5A, ATF3, ATF5, ATP1B3, ATP2B1, AVPI1, AXL, B3GNT5, B4GALT1, BAIAP2, BBX, BCAS2, BHLHE40, BID, BIN1, BORCS5, BRD2, BTAF1, BZW1, C1orf162, CASP9, CAT, CCDC107, CCDC6, CCND2, CCNH, CD109, CD1C, CD1E, CD69, CD72, CD74, CD83, CD86, CDC37, CDKN1A, CEACAM4, CEBPD, CELF2, CEP68, CHD1, CHD2, CHKA, CHLSN, CHMP1B, CHST11, CIB1, CIITA, CKS2, CLEC10A, CLIC2, CMTM6, CNN2, COXFA4L3, CPQ, CPVL, CREM, CRYBG1, CSF2RA, CSRNP1, CST3, CST7, CTSH, CTTNBP2NL, CXCL16, CXCR4, CYCS, CYP2S1, CYRIA, DBI, DDAH2, DDIT4, DDX24, DDX3Y, DENND1B, DENND4A, DNAJB9, DNAJC4, DSE, DUSP2, DUSP4, EBI3, EEF1A1, EEF1B2, EEF1G, EEF2, EIF2AK3, EIF2AK4, EIF3L, EIF4A3, ELF1, ELMO1, EMP1, ENTPD1, EPB41L3, ETF1, ETS2, ETV3, EZR, FCER1A, FCGR2B, FILIP1L, FKBP5, FLT1, FLT3, FMN1, FUS, G3BP2, GABARAPL1, GADD45B, GLA, GLO1, GLUD1, GNA13, GNA15, GPAT3, GPR108, GPR137B, GPR183, GPRIN3, GSN, HAVCR2, HCLS1, HERPUD1, HGSNAT, HLA-DMA, HLA-DMB, HLA-DOA, HLA-DPA1, HLA-DPB1, HLA-DQA1, HLA-DQA2, HLA-DQB1, HLA-DRA, HLA-DRB1, HLA-DRB5, HMGA1, HMGN1, HNRNPA0, HNRNPA1, HPGD, HPS5, HSP90AB1, HSPA5, HSPA8, HSPA9, HSPD1, HSPE1, HSPH1, ID2, IDS, IFITM1, IFITM3, IFRD1, IL13RA1, IL18, IL18R1, IL1R2, INSIG1, IQGAP2, ISG20, ITGA4, ITGA5, JAML, JARID2, JMJD1C, KCNK6, KLF10, KLF4, KLF9, KMT2E, KPNA2, KYNU, LDHA, LDLRAD3, LHFPL6, LITAF, LMNA, LRRFIP1, MAFF, MALT1, MANBA, MAP2K1, MAP3K8, MAP4K5, MAT2A, MCOLN2, MCTP1, MFSD1, MIS18BP1, MPC2, MRC1, MS4A4E, MT-ATP8, MT-CO1, MT-ND4L, MT-ND5, MT-ND6, MTHFD1L, MTHFD2, MXD1, MYADM, NAF1, NDRG2, NEDD9, NET1, NFAT5, NFE2L2, NFKBID, NGLY1, NOP53, NPM1, NR4A1, NR4A2, NR4A3, NUCLEOLIN, NUP98, OPN3, OXSR1, PABPC4, PAPSS2, PARVB, PCBP2, PDCL3, PDE4B, PDIA3, PEA15, PELI1, PER1, PHACTR1, PHLDA2, PICK1, PID1, PKIB, PKP2, PLEKHG2, PLK2, PLSCR1, PLXDC2, PMAIP1, PNN, PON2, PPA1, PPIF, PPM1B, PPP1CB, PPP1R14A, PPP2CA, PRCP, PRMT9, PSTPIP2, PTGER4, PTP4A1, PTPN1, RAB20, RALA, RANBP2, RARA, RASGEF1B, RASSF5, RBM25, RBM39, RBPJ, REL, REV3L, RFTN1, RGCC, RGS1, RILPL2, RIPK2, RNASE6, RNASET2, ROCK1, RPL10A, RPL18A, RPL23A, RPL27A, RPL3, RPL35, RPL4, RPL5, RPLP0, RPS16, RPS18, RPS19, RPS2, RPS4Y1, RPS5, RPS6, RPSA, RUNX3, SARAF, SATB1, SCML1, SEC14L1, SEMA6B, SERINC5, SERPINB9, SERTAD1, SF1, SGK1, SH3BP4, SH3BP5, SH3TC1, SIGLEC10, SKIL, SLC10A3, SLC16A3, SLC25A3, SLC25A33, SLC25A51, SLC38A1, SLC39A8, SMAP2, SMARCA2, SMC5, SMG1, SNX8, SNX9, SPAG9, SPEN, SPIB, SPIDR, SRGAP1, SRGAP2, SRGN, SRSF2, SRSF7, SSBP2, SSR3, ST8SIA4, STK17B, STK38L, STK4, STX11, SYAP1, SYNGR2, SYTL3, TAGLN2, TAMALIN, TCERG1, TCTN3, TES, TET2, TGIF1, TIPARP, TMEM123, TMEM273, TNFRSF10B, TNFRSF12A, TNFRSF21, TOB1, TOP1, TOR3A, TRABD, TRAF5, TRPS1, TSC22D2, TTC19, TTYH2, TUBA1A, TUBA1B, TUBA1C, TUBB4B, UAP1, UBASH3B, UBC, UBE2Q2, UBL3, UVRAG, VCP, VDR, VEGFA, VIM, VMO1, VSIG4, WDR33, YBX1, YBX3, YIF1B, YPEL5, YWHAH, YWHAZ, ZC3H12A, ZC3HAV1, ZFP36, ZNF331

Column: 12967_2022_3424_MOESM9_ESM.xlsx-C8-Mye-gene
Genes (308): ABCC3, ABI3, ADA, ADGRE1, ADGRE2, ADGRE3, ADISSP, AIF1, ALDH3B1, ALKBH3, AP2A1, AP3S2, APOBEC3C, ARAP1, ARHGDIB, ARL11, ARRB1, ASCC2, BFAR, BID, BIN2, BLVRA, BORCS6, BTN3A2, C11orf21, C19orf38, C1QA, C1QB, C3AR1, C9orf78, CALHM6, CALML4, CAMK1, CAMK1D, CAMKK2, CARD16, CASP1, CASP5, CCDC85B, CCDC88C, CCM2, CD300A, CD300LF, CD48, CD52, CD68, CDH23, CDK2AP2, CDKN1C, CDKN2D, CEBPA, CEPT1, CFD, CHCHD10, CHMP6, CHST15, CHST7, CLCN7, CLEC2B, CNIH4, CORO1A, COTL1, COX20, CRYL1, CSF1R, CSK, CSTB, CTSC, CUX1, CX3CR1, CYFIP2, CYTIP, DAP3, DENND10, DGCR6L, DGLUCY, DOK2, DOK3, DPP8, DRAP1, DTNBP1, EEF1A1, EPN1, EVL, FAM110A, FCGR3A, FGD2, FIBP, FTL, GCH1, GCNT1, GIMAP1, GIMAP2, GIMAP4, GIMAP7, GPBAR1, GPI, GPR137B, GRAMD1A, GRK2, GRK3, HCK, HEG1, HES4, HK1, HK3, HLA-E, HMGN2, HMOX1, HVCN1, IER5, IFI27, IFI30, IFIT2, IFITM1, IFITM2, IFITM3, IGFBP6, IL21R, IRF5, ISG15, ITFG1, ITGA4, ITGAL, JPT1, KCNMA1, KDM1B, KIF21B, KLF11, KLF13, KLF2, KLF3, LFNG, LGALS9, LILRA1, LILRA2, LILRA5, LILRA6, LILRB1, LILRB2, LIMD2, LMO2, LRRC25, LST1, LY6E, LYL1, LYN, LYST, MADD, MAP3K1, MAP3K11, MAPKAPK3, MARK4, MCRIP2, MNT, MRPL18, MRPS28, MS4A7, MTSS1, MYO1G, MYOF, NAAA, NAP1L1, NDUFA13, NEURL1, NME6, NSMF, NSUN5, NUCB1, NUP210, OAS1, OGFR, OXLD1, PANK2, PCGF5, PCK2, PDK4, PECAM1, PFKFB4, PFKL, PFN1, PHF19, PHTF2, PIK3AP1, PILRA, PITPNC1, PLAGL2, PLEKHJ1, PLSCR3, PLXNB2, PMVK, POLD4, POU2F2, PPCDC, PPM1F, PPM1N, PRAM1, PRKCD, PRPF40A, PSAP, PSMB10, PSMB9, PTP4A2, PTP4A3, PTPN18, PTPN6, PTPRC, QDPR, RAB1B, RAB24, RABGGTA, RABL6, RAC2, RALY, RARA, RASA3, RASAL3, RASGRP4, RBMX2, RETREG2, RFK, RGS19, RHOB, RHOC, RHOF, RHOG, RIPOR2, RNF141, RNF166, RPS19, RPS6KA1, RRAS, RXRA, S100Z, S1PR4, SASH3, SBF2, SCIMP, SECTM1, SELPLG, SERPINA1, SFMBT2, SH2D3C, SH3BP1, SH3BP2, SIDT2, SIGLEC10, SLAMF7, SLC2A6, SLC44A2, SLC7A7, SNX11, SNX27, SOD1, SORT1, SP110, SPATA6, SPI1, SPN, SSBP4, ST3GAL5, STK10, STK38, STX12, STXBP2, SYTL1, TADA3, TBC1D10A, TBC1D10C, TBC1D22A, TBC1D8, TBXAS1, TCF7L2, TENT5A, TESC, THOC2, THYN1, TIPE2, TMC6, TMEM131L, TMEM134, TMPO, TMSB4X, TNFRSF14, TNFRSF1B, TNFSF10, TRAF3IP3, TRAPPC12, TSPAN32, TTYH3, TUBA1A, TXNIP, UBLCP1, UCP2, UNC119, UNC50, UTRN, VASP, VMA22, WARS1, WASF2, WDR11, WSB1, ZFAND2B, ZNF217, ZNF296, ZNF703, ZRSR2

Column: 12967_2022_3424_MOESM7_ESM.xlsx-C1-CD8-Table_S5_List_of_signature_genes_expressed_in_CD8_T_cell_subclusters_Related_to_Figure_3
Caption: To illustrate the CD8+ T subclusters in ECCA, we reclustered 165**7**  Additional file 7. Table S5. List of signature genes expressed in CD8+T cell subclusters, Related to Figure 3
Genes (122): ADGRE5, ANXA1, ARID5A, ARID5B, ATP1B3, BATF, BAZ1A, BCL3, CACYBP, CD5, CD55, CDKN1A, CHORDC1, CNBP, CREM, CRIP1, CRYBG1, CSRNP1, CYCS, DDIT3, DDIT4, DDX3X, DEDD2, DNAJA1, DNAJB1, DNAJB6, DNAJB9, DNTTIP2, DUSP1, EIF4A3, EZR, FAS, FOSB, FTH1, FTL, GABARAPL1, GCLM, GLUD1, GPR183, H3-3B, HERPUD1, HLA-B, HLA-DQA1, HSP90AA1, HSP90AB1, HSPA1A, HSPA1B, HSPA5, HSPA8, HSPD1, HSPE1, HSPH1, INSIG1, ISCA1, JUNB, KDM6B, KLF6, LMNA, LRRFIP1, MAF, MAFF, MAT2A, MCL1, MRPL18, MT1E, MT1F, MT1G, MT1X, MT2A, MYADM, NDRG1, NEU1, NFKB2, NFKBIA, NINJ1, NR4A1, NR4A2, PDCD1, PER1, PHLDA1, PIM2, PIM3, PLK3, PNP, PPP1R15A, PRDX1, PRNP, RELB, RGCC, RILPL2, S100A10, S1PR4, SELENOK, SELENOS, SERTAD1, SLC16A3, SLC1A5, SLC2A3, SLC30A1, SOCS1, SOD1, SOD2, SQSTM1, SRGN, STX11, SYAP1, TAGLN2, TMBIM1, TSC22D3, TSPYL2, TUBA4A, TUBB2A, TUBB4B, TXN, UBB, UBC, VIM, XBP1, ZFAND2A, ZFP36, ZFP36L2, ZNF331

Column: 12967_2022_3424_MOESM7_ESM.xlsx-C2-CD8-gene
Caption: To illustrate the CD8+ T subclusters in ECCA, we reclustered 165**7**  Additional file 7. Table S5. List of signature genes expressed in CD8+T cell subclusters, Related to Figure 3
Genes (176): ALG13, AMD1, AOAH, AP3S1, ARAP2, ARID4B, ARL4A, ATF7IP, ATM, ATP8A1, ATRX, BCL11B, BCLAF1, BRD2, BTG1, CCL4L2, CCNH, CCNL1, CCR7, CCSER2, CD44, CD74, CD96, CDC14A, CDK11A, CDK17, CDKN2AIP, CEMIP2, CENPC, CHD2, CLDND1, CLK1, CMC1, CNOT6L, COTL1, CRTAM, CSDE1, CXCR4, DDX3Y, DDX5, DDX6, DUSP1, DUSP2, DUSP4, EEIG1, EIF1, EIF4B, EIF4G2, ELF1, EMB, EML4, ENC1, EPB41, EPC1, ERAP2, ETS1, EZR, FAM177A1, FHIP2A, FKBP5, FOS, FOSB, FUS, FYB1, GCC2, GPCPD1, GZMK, HAUS3, HERPUD2, HEXIM1, HLA-A, HLA-DPB1, HLA-DQA2, HLA-DQB1, HLA-DRA, HLA-DRB5, HNRNPLL, HSPH1, IDI1, IDS, IFRD1, IL7R, ITM2A, ITM2C, JMJD1C, JMJD6, JUN, JUND, KLF6, LDHA, LDLRAD4, LYST, MARCKSL1, MT-ATP8, MT-ND2, MYADM, MYCBP2, N4BP2L2, NFATC2, NIN, NKTR, NR4A2, NR4A3, NUCLEOLIN, P2RY8, PARP8, PCM1, PDCD4, PDE3B, PDE4B, PDE4D, PHF3, PIAS1, PIK3R1, POLR2B, PPP1R2, PRKCH, PRPF38B, PRRC2C, PTPRC, RALGAPA1, RANBP2, RBM25, RBM39, RESF1, RGCC, RGS1, RLF, RNF125, RNF19A, RPL27A, RPS4Y1, RSRP1, SCAF11, SEMA4D, SERTAD1, SETD2, SF1, SF3B1, SFPQ, SH2D1A, SKIL, SLA, SLC38A2, SMARCA5, SMCHD1, SMDT1, SRRM1, SRRT, SRSF11, SRSF5, SRSF7, STK17B, STK4, SYNE2, SYTL3, TAF7, TIPARP, TMF1, TNFAIP3, TRAT1, TSC22D3, TSPYL2, TTC3, TUBA4A, UBL3, USP15, UTRN, WNK1, WSB1, YPEL5, ZBTB20, ZC3HAV1, ZEB2, ZNF331, ZNF831

Column: 12967_2022_3424_MOESM7_ESM.xlsx-C3-CD8-gene
Caption: To illustrate the CD8+ T subclusters in ECCA, we reclustered 165**7**  Additional file 7. Table S5. List of signature genes expressed in CD8+T cell subclusters, Related to Figure 3
Genes (203): ACTB, ACTR3, ADD3, ADGRG1, ADH5, AHNAK, ANXA6, APBB1IP, ARHGAP25, ARHGAP30, ARL6IP5, ARPC1B, ARPC5, ARPC5L, ARRB2, ATM, ATP5MC2, ATP5ME, ATP5MF, BIN1, BIN2, BLOC1S1, BRK1, BST2, BTN3A2, C12orf75, CAP1, CARD16, CASP1, CCL4, CCL5, CCND3, CD2, CD247, CD37, CD3G, CD48, CD52, CDC25B, CDK2AP2, CHST12, CKLF, CLEC2D, CLIC1, CNN2, CORO1A, COX6B1, CSK, CTDSP1, CTSC, CTSW, CX3CR1, CYRIB, DENND2D, DOK2, DRAP1, ECH1, EEF1G, EFHD2, EMP3, EVL, FBXW5, FCRL6, FGFBP2, FLNA, FLOT1, FLOT2, GABARAP, GBP5, GIMAP1, GIMAP4, GIMAP7, GLRX, GNB2, GNLY, GPSM3, GSTK1, GZMA, GZMH, GZMM, HCST, HMGN3, HMOX2, HOPX, IL10RA, IL16, IL32, IRF2, ITGAL, ITGB2, KLRD1, KLRG1, KXD1, LAIR2, LAT, LBH, LCK, LCP2, LIMD2, LY6E, LYAR, M6PR, MAT2B, MATK, MBP, MRPS34, MYBL1, MYL12A, MYO1F, MYO1G, NCOR2, NDUFA3, NDUFB10, NDUFB7, NDUFS8, NEDD8, NFATC3, NHERF1, NKG7, NME2, ORMDL3, PAXX, PCBP1, PDLIM2, PFN1, PLAAT4, PLAC8, PLEK, PNISR, PPCS, PPP1CA, PPP1R18, PRMT2, PSMA5, PSMB10, PSMB8, PSMB9, PSME1, PTP4A2, PTPN4, PTPN6, PTPRCAP, PXN, PYCARD, PYHIN1, RAC2, RAP1B, RASSF1, RBBP4, RBX1, RCSD1, RGS19, RIPOR2, RNASEK, RNF126, RNF167, RPL17, RPL26, RPL36A, RPS10, RPS6KA1, S100A4, S100A6, S1PR5, SAMD3, SAMHD1, SASH3, SH3BGRL3, SH3BP1, SH3BP5, SHISA5, SIT1, SNX17, SPN, SRP9, SSBP4, STK38, SUN2, SYNE1, SYNRG, SYTL1, TBC1D10C, TBCB, TBX21, THEMIS, TLE5, TMA7, TMEM160, TMSB10, TPST2, TRAF3IP3, TSC22D4, TWF2, TXNIP, UBE2L6, UCP2, UQCR11, VAMP2, VAMP5, WDR1, WDR83OS, ZBTB38, ZYX

Column: 12967_2022_3424_MOESM7_ESM.xlsx-C4-CD8-gene
Caption: To illustrate the CD8+ T subclusters in ECCA, we reclustered 165**7**  Additional file 7. Table S5. List of signature genes expressed in CD8+T cell subclusters, Related to Figure 3
Genes (287): ABCG1, ABI3, ACOT9, ACTB, ACTG1, ACTN4, ADA, ADAM19, ADK, ADSS2, AGPAT5, AKAP13, AKNA, ANKRD28, ANXA1, ANXA2, ANXA5, APOBEC3H, ARF5, ARHGAP9, ARHGDIB, ARHGEF7, ARID5B, ARL4C, ARPC2, ARPC3, ATG2A, ATP1B3, ATP2B1, ATP5F1C, ATP5F1E, ATP5MG, AUTS2, BCL2L11, BLMH, BNIP3L, BRD1, BRK1, C12orf75, CAMK4, CAPG, CAPZB, CBLB, CCL5, CD2, CD38, CD3D, CD52, CD55, CD63, CD7, CD70, CD8A, CD8B, CD96, CD99, CEBPB, CEBPD, CFL1, CHST12, CIB1, CLEC2B, CLIC1, CLIC3, CMIP, COMTD1, COPE, COPS9, CORO1A, COX6C, COX7A2, COX7B, CRELD2, CREM, CTLA4, CXCR3, CXCR6, CYBA, CYTIP, DCTN3, DNM2, DOCK10, DRAP1, DUSP10, DUSP4, EID1, EMD, EML4, ERN1, EVI2A, EVL, FKBP11, FKBP1A, FKBP8, FOSL2, FOXP1, FRMD4B, FTH1, FXYD5, G3BP2, GAPDH, GFPT2, GLIPR1, GMFG, GNA15, GNAS, GNG2, GNLY, GRAMD1B, GSPT1, GSTK1, GYPC, GZMA, GZMB, H3-3A, HAVCR2, HERPUD1, HLA-B, HLA-C, HLA-DRA, HLA-DRB1, HMGB2, HNRNPUL1, HOPX, HPGD, ICOS, IDH2, IFI16, IFI27L2, IFITM1, IFITM2, IFITM3, IFNGR1, IL32, INPP5D, IRF4, ISCA1, ISG15, ISG20, ITGA1, ITGA4, ITGAE, ITM2C, JAML, JMJD6, JOSD1, KLRB1, LAG3, LAPTM5, LCK, LCP1, LDLRAD4, LEPROTL1, LGALS1, LGALS3, LGALS8, LIME1, LITAF, LSP1, LY6E, LYST, MAP1LC3B, MAP3K8, MAPK1IP1L, MCM6, MDH2, MGAT4A, MPG, MRFAP1, MSN, MT1E, MT1F, MT1G, MT2A, MTHFD2, MYH9, MYL6, MZT2A, NAA50, NDUFA1, NDUFA12, NDUFB11, NDUFS5, NFE2L2, NIBAN1, NICOL1, NOP58, NSMCE3, NUP98, OAZ1, OCIAD2, OGT, OXNAD1, P4HB, PAG1, PBXIP1, PDCD1, PDCL3, PDE4A, PDE4B, PDE4D, PELI1, PERP, PFKFB3, PGK1, PLAAT4, PMAIP1, PPIB, PPP1CB, PPP2R5A, PRDM1, PRDX5, PRDX6, PRF1, PRKCQ, PRKX, PSME4, PTGER2, PTPN22, RAB5IF, RABAC1, RALA, RCAN3, RGL4, RGS1, RGS10, RHBDD2, RORA, RUNX2, RUNX3, S100A4, S100A6, S1PR4, SAMSN1, SARAF, SAT1, SDCBP, SELPLG, SERPINB9, SH2D2A, SH3BGRL3, SIRAL2, SIRT2, SLA2, SLBP, SLC1A4, SLC7A5, SNX9, SP140, SPOCK2, SRGN, SRRT, SRSF2, ST3GAL1, STING1, STK17A, SUB1, SURF4, SYAP1, SYNJ2, SYTL2, SYTL3, TENT5C, TERF2IP, TESC, TGFB1, TMEM14C, TMEM50A, TMEM59, TMSB4X, TMX4, TOB1, TRABD, TSPO, TXN, TXNL4A, TYMP, UBE2J1, UHRF2, USF2, USP36, VPS37B, WIPF1, YBX3, YWHAB, ZNF683, ZNF791

Column: 12967_2022_3424_MOESM7_ESM.xlsx-C5-CD8-gene
Caption: To illustrate the CD8+ T subclusters in ECCA, we reclustered 165**7**  Additional file 7. Table S5. List of signature genes expressed in CD8+T cell subclusters, Related to Figure 3
Genes (74): ALOX5AP, AQP3, BHLHE40, BTG2, BZW1, CAMK4, CAPG, CCDC107, CCNH, CCR6, CD247, CD83, CEBPD, CERK, CXCR6, DPP4, DUSP1, DUSP16, EML4, ERN1, FKBP11, FOS, FTH1, G3BP2, GNA15, GPR65, GTF3C1, GYG1, HPGD, IFNGR1, IL18R1, IL7R, IVNS1ABP, JAML, KDM6B, KLRB1, KMT2E, LAPTM5, LCP1, LST1, LTB, MCL1, MRPL10, MYBL1, NCF1, NCR3, NFKB1, NFKBIA, NFKBIZ, NINJ1, ODF2L, PBX4, PDE4D, PER1, RARA, REL, RELB, RORA, RUNX2, SATB1, SEC14L1, SLC4A10, SLC7A5, SPOCK2, SYTL2, TLE1, TMIGD2, TNFAIP3, TNFRSF25, TOB1, TTC39C, VPS37B, ZBTB16, ZFP36L2

Column: 12967_2022_3424_MOESM7_ESM.xlsx-C6-CD8-gene
Caption: To illustrate the CD8+ T subclusters in ECCA, we reclustered 165**7**  Additional file 7. Table S5. List of signature genes expressed in CD8+T cell subclusters, Related to Figure 3
Genes (277): ACOT7, ACTB, ACTG1, AIF1, AKR7A2, ANAPC11, ANAPC15, ANP32A, ANP32B, ANP32E, ANXA5, AP1S2, AP2S1, ARL6IP6, ARPC1B, ARPC2, ARPC3, ARPC5, ARPC5L, ASF1B, ASPM, ATAD2, ATP5MC2, ATP5MC3, ATP5MF, ATP5MG, ATP5PB, ATP5PF, BANF1, BAZ1B, BIRC5, BLOC1S1, C1orf162, CALM3, CARHSP1, CBX3, CBX5, CCDC167, CCNA2, CDK1, CDKN2D, CDKN3, CDT1, CENPF, CENPH, CENPK, CENPM, CENPN, CENPU, CENPX, CEP57, CFL1, CHCHD2, CIAO2A, CKAP5, CKLF, CKS1B, CKS2, CLIC1, CLSPN, COPS3, COTL1, COX17, COX5A, COX6A1, COX6B1, COX8A, COXFA4, CST3, DDB2, DDX39A, DEK, DHFR, DNAJC9, DNMT1, DPM2, DTYMK, DUT, DYNC2I2, EBP, ELAVL1, ELOB, ENO1, ERH, EZH2, FAM111A, FANCI, FCER1G, FDPS, FEN1, FIBP, FKBP1A, GABARAP, GAPDH, GGH, GLRX3, GMNN, GMPS, GNG5, GRHPR, GSTO1, GSTP1, H1-3, H1-4, H1-5, H2AX, H2AZ1, H2AZ2, H3-3A, H4C3, HADH, HAT1, HAUS4, HAX1, HINT1, HINT2, HLA-DRA, HMGA1, HMGB1, HMGB2, HMGN1, HMGN2, HMGN3, HNRNPA2B1, HNRNPA3, HNRNPAB, HPRT1, IDH2, IFT25, ITGB3BP, KIF22, KIFC1, KNL1, LAMTOR2, LIG1, LMNB1, LSM2, LSM3, LSM4, LYZ, MACROH2A1, MAD2L1, MAD2L2, MCM3, MCM5, MCM6, MCM7, MCTS1, MEA1, MIS18BP1, MKI67, MPC2, MRPL23, MRPL51, MRPL52, MRPS34, MYL6, MZT1, NAA38, NAP1L1, NCAPH2, NDUFA11, NDUFB1, NDUFB3, NDUFS6, NPC2, NRM, NSD2, NUCB2, NUCKS1, NUDT1, NUDT21, NUP214, NUSAP1, PA2G4, PAFAH1B3, PCBP1, PCLAF, PCNA, PDCD5, PFKL, PFN1, PHF19, PIN1, PKMYT1, PLSCR1, POLE3, PPIA, PPM1G, PPP1CA, PRDX2, PRDX3, PSIP1, PSMB2, PSMC3, PSME2, PTMA, PTPN6, PTTG1, PYCARD, RAD51AP1, RAD51C, RALY, RAN, RANBP1, RBBP4, RBBP7, RBBP8, RBX1, RECQL, RHOA, RNASEH2A, RNASEH2B, RNASEH2C, RPA3, RPL39L, RRM1, RRM2, RTN3, S100A8, S100A9, SAE1, SEC11A, SELENOH, SERF2, SET, SHMT2, SIVA1, SKA2, SLC25A1, SLC25A39, SLC25A5, SMC1A, SMC2, SMC3, SMC4, SNRPB, SNRPD1, SNRPD3, SNRPE, SNRPG, SNX3, SSRP1, STMN1, SUMO2, SUPT16H, TACC3, TALDO1, TCF19, TFDP1, TK1, TMEM106C, TMPO, TMSB10, TOMM5, TOP2A, TPI1, TPX2, TUBA1B, TUBA1C, TUBB, TYMS, TYROBP, UBE2C, UBE2T, UHRF1, UQCC2, UQCRQ, USP1, VBP1, VDAC3, VIM, XPO1, YBX1, YEATS4, YWHAH, ZWINT

Column: 12967_2022_3424_MOESM7_ESM.xlsx-C7-CD8-gene
Caption: To illustrate the CD8+ T subclusters in ECCA, we reclustered 165**7**  Additional file 7. Table S5. List of signature genes expressed in CD8+T cell subclusters, Related to Figure 3
Genes (138): ALG13, ANKRD12, AREG, ARID5A, ATP1A1, BACH2, BAG3, BCAS2, BEX2, BIRC3, CCDC57, CCR7, CD28, CD55, CRTC3, CRYBG1, CSRNP1, CYCS, CYTIP, DDX21, EEF1A1, EEF1B2, EEF2, EIF1, EIF3E, EXOSC6, FAAH2, FAM177A1, FTH1, GPR18, GPR183, GSTM3, HAPLN3, HNRNPA1, ICOS, KDSR, LDHB, LEF1, LTB, LYPD3, MAL, MT1E, MT1F, MT1X, MT2A, NACA, NANS, NDFIP1, NELL2, NOP53, NOSIP, NPM1, PABPC1, PELI1, PGAP1, PHLDB3, PPP1CB, RACK1, RHOH, RNASET2, RPA3, RPL10, RPL10A, RPL11, RPL12, RPL13, RPL14, RPL18, RPL18A, RPL19, RPL21, RPL22, RPL24, RPL29, RPL3, RPL30, RPL31, RPL32, RPL34, RPL35A, RPL36, RPL37, RPL38, RPL39, RPL4, RPL5, RPL7, RPL8, RPL9, RPLP0, RPLP1, RPS12, RPS13, RPS14, RPS15A, RPS18, RPS2, RPS20, RPS21, RPS23, RPS25, RPS27A, RPS28, RPS3, RPS3A, RPS4X, RPS5, RPS6, RPS8, RPS9, RPSA, RRM1, SAMHD1, SARAF, SC5D, SCML1, SELL, SESN3, SLC2A3, SNX9, SOCS3, SOD1, SOD2, SPINT2, TAF4B, THAP2, TNFSF8, TOB1, TOMM7, TPT1, TRABD2A, TSHZ2, TSPYL1, UGP2, WDR74, YPEL5, ZNF10, ZNF331

Column: 12967_2022_3424_MOESM7_ESM.xlsx-C8-CD8-gene
Caption: To illustrate the CD8+ T subclusters in ECCA, we reclustered 165**7**  Additional file 7. Table S5. List of signature genes expressed in CD8+T cell subclusters, Related to Figure 3
Genes (87): ADGRG1, AGTRAP, ASCL2, BCL2L1, BLOC1S1, C1orf162, C1orf21, CALHM2, CARD19, CCL5, CD244, CD300A, CD320, CD52, CEP78, CES1, CISD3, COL6A2, CSK, CTDSP1, CTSW, CX3CR1, DSTN, EFHD2, FCGR3A, FCRL6, FGFBP2, FGR, GABARAP, GIMAP4, GNLY, GPR141, GZMB, GZMH, HCST, HOPX, IKZF2, IL32, ITGB1, KIR2DL3, KLRC2, KLRC3, KLRD1, LGALS1, LILRB1, MGAT1, MYBL1, MYL12A, NHERF1, NKG7, NPRL2, NSG1, PFN1, PIN4, PLEK, POFUT4, PPP1R18, PRF1, PRMT2, PRSS23, PTGDR, PTPN6, RAP1B, RASSF1, RGS19, RPL26, S100A4, S100A6, S1PR5, SASH3, SERPINB6, SH3BGRL3, SPON2, SSBP3, ST6GAL1, SUN2, SYNGR1, TBX21, TMSB10, TMSB4X, TNFRSF1A, TPST2, TTC1, TTC38, TXNIP, UCP2, ZNF683
